Paper: PMC10626054
Gene lists read by software from the paper's tables and supplementary files (Rummagene). Names were converted to human gene symbols, whatever the organism studied; row order is not kept.

Column: main.nxml--Gene
Caption: are the most frequent neoantigens among INDEL-derived neoantigens, which both appear in 31 samples (**Table 2**)  The detailed information of shared neoantigens present in more than 20 samplesBRAFKRASXYLT2SETD1BPLEKHA6MUC4
Genes (6): BRAF, KRAS, MUC4, PLEKHA6, SETD1B, XYLT2
